Paper: PMC7218141
Source: Rummagene, which extracts columns of genes from supplementary tables. Genes are given as human symbols even where the study used another organism, and not in the table's order.

Column: fphys-11-00427.nxml--Unnamed_6
Caption: these crossings, we only found 173 of them resulted in significant phenotype enhancement (see **Table 1A**)  Genes whose knockout showing genetic interaction, either phenotype enhancement (1A) or suppression (1B) with ate1 in S. PombeHumanorthologARPP19, ENSAGRHPRGCNADNAJA2,DNAJA4,DNAJA1SEPTIN7,SEPTIN1,SEPTIN2, SEPTIN5,SEPTIN4SLC45A2,SLC45A3PLCB1,PLCH2,PLCH1,PLCB2, PLCB3,PLCB4,PLCD1,PLCD3, PLCD4,PLCL1,PLCL2,PLCG1 PLCG2ARMC8SMG6MED1COQ7EIF5A, EIF5A2CDC40FA2HSLC35C1AP1S3,AP1S1,AP1S2RIC1UQCRQRPS27ANXF1, NXF3RPL37AKIF13B,KIF13A,KIF16B, KIF14,KIF1C,KIF1ARPS11UBXN1NOP53STX8OSBPL9,OSBPL10,OSBPL11RCHY1MORF4,MORF4L2, MORF4L1AQRRPL26,RPL26L1RPL29TMEM63B,TMEM63C, TMEM63AHDAC6,HDAC10EEF1A1,EEF1A2HDAC1,HDAC2PPP2R2D,PPP2R2A,PPP2R2B, PPP2R2CRPL11SLC25A3MRGBPH6PDBET1,BET1LMAD1L1FCHO2,SGIP1,FCHO1RHOA,RHOB,RHOCRPS3AAP3B1,AP3B2JMJD4NRDE2ATP5F1COMA1OLA1RTN1,RTN2,RTN3,RTN4USB1TRIP11MEF2A,MEF2B,MEF2C, MEF2DCCDC86IPO4RPL27AGCN1WDHD1HEMK1ATG14CNBP, ZCCHC13MMS19ALDH1A2, ALDH1A1, ALDH2, ALDH1B1, ALDH1A3NOL12RNF40RPS18ATP5F1ARBBP8COX19RPL36RPL35ARPL9RPL18RPL37AASSRPL15ZFP36L1, ZFP36L2, ZFP36TRMT112SQORRPS120PNKPMSTO1PFKFB1, PFKFB2, PFKFB3, PFKFB4PSPHHSDL1, HSD17B12, HSD17B3RPS28LIPT2ACTR5MRE11PAPSS1, PAPSS2RPS15ZNRD1AASDHPPTATICRPL30HID1PPP2CA,PPP2CBSOD2GPD1L,GPD1
Genes (71): SLC25A3, OMA1, COQ7, PNKP, MED1, AASDHPPT, RNF40, RIC1, RPL35A, RPS11, MMS19, COX19, H6PD, RPL27A, GCNA, MRGBP, NOL12, SMG6, LIPT2, RCHY1, UBXN1, RPL29, RPL37A, WDHD1, GCN1, NOP53, MRE11, RPL15, RPS12, OLA1, JMJD4, RBBP8, ATP5F1C, RPL36, CCDC86, SOD2, MAD1L1, AQR, AASS, RPL30, PSPH, RPS3A, SLC35C1, RPL18, RPL9, USB1, TRMT112, MSTO1, RPL37, HID1, RPS28, ARMC8, RPL11, IPO4, ATP5F1A, SQOR, RPS15, CDC40, TRIP11, HEMK1, POLR1H, RPS18, ATG14, FA2H, UQCRQ, STX8, RPS27A, NRDE2, GRHPR, ACTR5, ATIC
